Source: Rummagene, which extracts columns of genes from supplementary tables. Genes are given as human symbols even where the study used another organism, and not in the table's order.

Genes (519): ABCB4, ABCB9, ACAP1, ACHE, ACP5, ADAM28, ADAMDEC1, ADAMTS3, ADGRE1, ADGRE2, ADGRE3, ADGRG3, ADRB2, AIF1, AIM2, ALOX15, ALOX5, AMPD1, ANGPT4, ANKRD55, APOBEC3A, APOBEC3G, APOL3, APOL6, AQP9, ARHGAP22, ARRB1, ASGR1, ASGR2, ATP8B4, AZU1, BACH2, BANK1, BARX2, BCL11B, BCL2A1, BCL7A, BEND5, BFSP1, BHLHE41, BIRC3, BLK, BMP2K, BPI, BRAF, BRSK2, BST1, BTNL8, C1orf54, C3AR1, C5AR1, C5AR2, CA8, CAMP, CASP5, CCDC102B, CCL1, CCL13, CCL14, CCL17, CCL18, CCL19, CCL20, CCL22, CCL23, CCL4, CCL5, CCL7, CCL8, CCND2, CCR10, CCR2, CCR3, CCR5, CCR6, CCR7, CD160, CD180, CD19, CD1A, CD1B, CD1C, CD1D, CD1E, CD2, CD209, CD22, CD244, CD247, CD27, CD28, CD300A, CD33, CD37, CD38, CD3D, CD3E, CD3G, CD4, CD40, CD40LG, CD5, CD6, CD68, CD69, CD7, CD70, CD72, CD79A, CD79B, CD80, CD86, CD8A, CD8B, CD96, CDA, CDC25A, CDH12, CDHR1, CDK6, CEACAM3, CEACAM8, CEMP1, CFP, CHI3L1, CHI3L2, CHST15, CHST7, CLC, CLEC10A, CLEC2D, CLEC4A, CLEC7A, CLIC2, CMA1, CMKLR2, COL8A2, COLQ, CPA3, CR2, CREB5, CRISP3, CRTAM, CRYBB1, CSF1, CSF2, CSF3R, CST7, CTLA4, CTSG, CTSW, CXCL10, CXCL11, CXCL13, CXCL3, CXCL5, CXCL9, CXCR1, CXCR2, CXCR5, CXCR6, CYP27A1, CYP27B1, DACH1, DAPK2, DCSTAMP, DEFA4, DENND5B, DEPDC5, DGKA, DHRS11, DHX58, DPEP2, DPP4, DSC1, DUSP2, EAF2, EBI3, EFNA5, EGR2, ELANE, EPB41, EPHA1, EPN2, ETS1, ETV3, FAM124B, FAM174B, FASLG, FBXL8, FCER1A, FCER2, FCGR2B, FCGR3B, FCMR, FCN1, FCRL2, FES, FFAR2, FLT3LG, FLVCR2, FOSB, FOXP3, FPR1, FPR2, FPR3, FRK, FRMD4A, FRMD8, FZD2, FZD3, GAL3ST4, GALR1, GASK1B, GFI1, GGT5, GIPR, GNG7, GNLY, GPC4, GPR171, GPR18, GPR183, GPR19, GPR25, GPR65, GRAP2, GSTT1, GYPE, GZMA, GZMB, GZMH, GZMK, GZMM, H2AC8, HAL, HCK, HDC, HESX1, HHEX, HIC1, HK3, HLA-DOB, HLA-DQA1, HNMT, HOXA1, HPGDS, HPSE, HRH1, HSPA6, HTR2B, ICA1, ICOS, IDO1, IFI44L, IFNA10, IFNG, IGSF6, IL12B, IL12RB2, IL17A, IL18R1, IL18RAP, IL1A, IL1B, IL21, IL26, IL2RA, IL2RB, IL3, IL33R, IL4, IL4R, IL5, IL5RA, IL7, IL7R, IL9, INKA2, IRAG2, IRF8, ITK, KCNA3, KCNG2, KIR2DL1, KIR2DL4, KIR2DS4, KIR3DL2, KIRREL1, KLRB1, KLRC3, KLRC4, KLRD1, KLRF1, KLRG1, KLRK1, KYNU, LAG3, LAIR2, LAMP3, LAT, LCK, LEF1, LHCGR, LILRA2, LILRA3, LILRA4, LILRB2, LIME1, LST1, LTA, LTB, LTC4S, LY86, LY9, MACF1, MAGEA11, MAK, MAN1A1, MANEA, MAP3K13, MAP4K1, MAP4K2, MAP9, MARCHF3, MARCO, MAST1, MBL2, MEFV, MEP1A, MGAM, MICAL3, MMP12, MMP25, MMP9, MNDA, MROH7, MS4A1, MS4A2, MS4A3, MS4A6A, MSC, MXD1, MYB, MZB1, NAALADL1, NCF2, NCOR2, NCR3, NFE2, NIPSNAP3B, NKG7, NLRP3, NMBR, NME8, NOD2, NOX3, NPAS1, NPIPB15, NPL, NR4A3, NTN3, NTRK1, ORC1, OSM, P2RX1, P2RX5, P2RY10, P2RY13, P2RY14, P2RY2, PADI4, PAQR5, PASK, PAX7, PBXIP1, PCDHA5, PDCD1, PDCD1LG2, PDE6C, PDK1, PGGHG, PGLYRP1, PIK3IP1, PKD2L2, PLA1A, PLA2G7, PLCH2, PLEKHF1, PLEKHG3, PMCH, PNOC, PPBP, PPFIBP1, PRF1, PRG2, PRR5L, PSG2, PTGDR, PTGER2, PTGIR, PTPRCAP, PTPRG, PVRIG, QPCT, RAB27B, RADX, RALGPS2, RASA3, RASGRP2, RASGRP3, RASSF4, RCAN3, REN, RENBP, REPS2, RGS1, RGS13, RIPOR2, RNASE2, RNASE6, RPL10L, RRP12, RRP9, RSAD2, RUBCNL, RYR1, S100A12, S1PR5, SAMSN1, SCN9A, SEC31B, SELL, SEPTIN5, SEPTIN8, SERGEF, SH2D1A, SIGLEC1, SIK1, SIRPG, SIT1, SKA1, SKAP1, SLAMF1, SLAMF8, SLC12A1, SLC12A8, SLC15A3, SLC2A6, SLC7A10, SLCO5A1, SMPD3, SMPDL3B, SOCS1, SP140, SPAG4, SPIB, SPOCK2, SSX1, ST3GAL6, ST6GALNAC4, ST8SIA1, STAP1, STEAP4, STXBP6, TBX21, TCF7, TCL1A, TEC, TEP1, TGM5, TLR2, TLR7, TLR8, TMEM156, TMEM255A, TNFAIP6, TNFRSF10C, TNFRSF11A, TNFRSF13B, TNFRSF17, TNFRSF4, TNFSF14, TNIP3, TOP6BL, TPSAB1, TRAF4, TRAT1, TREM1, TREM2, TREML2, TRIB2, TRPM4, TRPM6, TSHR, TTC38, TXK, TYR, UBASH3A, UGT1A8, UGT2B17, UPK3A, VILL, VNN1, VNN2, VPREB3, WNT5B, WNT7A, ZAP70, ZBP1, ZBTB10, ZBTB32, ZFP36L2, ZNF135, ZNF165, ZNF222, ZNF286A, ZNF324, ZNF442
Column: peerj-12-17280-s002.txt--Gene_symbol

Genes (42): AOC3, ATOX1, ATP7A, ATP7B, CD274, CDKN2A, COA6, COX11, CP, DBH, DBT, DLAT, DLD, DLST, FDX1, GCSH, GLS, H3C1, LIAS, LIPT1, LIPT2, LOXL2, MAP2K1, MAP2K2, MTF1, NFE2L2, NLRP3, PDE3B, PDHA1, PDHB, PDK1, SCO1, SLC25A3, SLC31A1, SLC31A2, SOD1, TYR, UBE2D1, UBE2D2, UBE2D4, ULK1, ULK2
Column: peerj-12-17280-s005.docx-0-SupplementTable3_The_lists_of_cuproptosis-related_genes

Paper: PMC11143973
